Gene lists read by software from the paper's tables and supplementary files (Rummagene). Names were converted to human gene symbols, whatever the organism studied; row order is not kept.

Genes (9): CD14, CD19, CD209, CD36, CD38, CD86, FCGR3B, FUT4, NCAM1
Column: media-1.pdf-0-Antibody

Paper: PMC13780852
